Paper: PMC9703806
Source: Rummagene, which extracts columns of genes from supplementary tables. Genes are given as human symbols even where the study used another organism, and not in the table's order.

Column: 12876_2022_Article_2533.nxml--Gene
Caption: Advantage qPCR Premix (Takara). The primer sequences were designed using the Primer-BLAST tool (Table **2**)  The primer sequences of genes for RT-qPCRJAK1STAT3IFN-γIL-10IL-17AGAPDH
Genes (5): GAPDH IL10 STAT3 IL17A JAK1
